Paper: PMC8883437
Source: Rummagene, which extracts columns of genes from supplementary tables. Genes are given as human symbols even where the study used another organism, and not in the table's order.

Column: DataSheet2.docx-35-target
Caption: Click here for additional data file
Genes (8): CXCL8, IL6, JUN, MAPK1, MAPK14, RB1, RELA, VEGFA
